Gene lists read by software from the paper's tables and supplementary files (Rummagene). Names were converted to human gene symbols, whatever the organism studied; row order is not kept.

Genes (15): SRSF2, KRAS, ATM, NPM1, U2AF1, TET2, NRAS, DNMT3A, SETBP1, ASXL1, ZRSR2, BCOR, KMT2D, RUNX1, NOTCH1
Column: 41598_2022_Article_9864.nxml--Genes
Caption: poor survival in our study. Among 152 MDS patients, 53 (35%) died, of which **4**  Kaplan–Meier Survival analysis of patients with mutations in MDSTET2WTDNMT3AASXL1RUNX1TP53SF3B1SRSF2U2AF1JAK2/3KRASNRASNOTCH1NPM1

Genes (12): SRSF2, SF3B1, KRAS, U2AF1, TP53, DNMT3A, NOTCH1, TET2, NRAS, RUNX1, ASXL1, NPM1
Column: 41598_2022_Article_9864.nxml--Mutation_variable

Genes (28): NOTCH1, DNAJC21, NOTCH2, TERT, TET1, RAB27A, RAD21, G6PC3, FYN, AK2, ADA2, FLT3, NPM1, ADAMTS13, RAD51, FASN, FYB1, ELANE, FGFR3, PTPN11, ANKRD26, PTEN, ARID1A, ABL1, DNMT3A, PTPN1, ARAF, FBXW7
Column: 41598_2022_9864_MOESM8_ESM.xlsx-Sheet1-Supplementary_Table_S5_List_of_genes_in_the_panel_for_NGS_in_MDS
Caption: list of 246 genes covered in the panel is given in the Supplementary Table **S5**  Supplementary Information 8

Genes (28): ASXL1, TINF2, RHOA, EP300, GFI1B, NRAS, RPL11, GFI1, RBM8A, OSBPL10, GATA2, GATA1, B2M, GATA3, REL, ATM, ATRX, RPL15, RAD51C, ERCC4, TNFAIP3, BCL2, ASXL2, EPHA7, TET2, RB1, GEM, ATR
Column: 41598_2022_9864_MOESM8_ESM.xlsx-Sheet1-Unnamed_1
Caption: list of 246 genes covered in the panel is given in the Supplementary Table **S5**  Supplementary Information 8

Genes (28): RPL35A, ETV6, BCOR, HOXA11, RPL23, EZH1, RPL26, HAX1, RPS10, TSR2, BIRC3, BCORL1, GNA13, RPL19, HNRNPA2B1, RPL31, TRAF3, HRAS, TP53, BRAF, PAX5, RPL27, ETNK1, PARN, HP, GNAS, BCL6, BICD1
Column: 41598_2022_9864_MOESM8_ESM.xlsx-Sheet1-Unnamed_2
Caption: list of 246 genes covered in the panel is given in the Supplementary Table **S5**  Supplementary Information 8

Genes (28): RPS27, ID3, RPS24, BRCA1, INPP5D, PDCD1LG2, CARD11, RPS26, PDGFRA, UBE2T, CALR, RPS27A, FANCA, CBLB, RPS15, IDH1, CBL, IDH2, IRF4, BRIP1, USB1, IKZF1, U2AF1, BRCA2, IFNG, PDGFRB, EZH2, RPS19
Column: 41598_2022_9864_MOESM8_ESM.xlsx-Sheet1-Unnamed_3
Caption: list of 246 genes covered in the panel is given in the Supplementary Table **S5**  Supplementary Information 8

Genes (28): CBLC, FANCE, KDM6A, RPS7, CCR4, CCR2, RPS29, JAGN1, JAK2, PIGA, S100A8, RTEL1, VPS45, RPS28, WAS, JAK3, CCL20, CCND1, RUNX1, PIK3CA, JAK1, SAMD9, CCL2, VPS13B, FANCD2, CCND3, ITPKB, PLCG1
Column: 41598_2022_9864_MOESM8_ESM.xlsx-Sheet1-Unnamed_4
Caption: list of 246 genes covered in the panel is given in the Supplementary Table **S5**  Supplementary Information 8

Genes (28): SF3B1, CCR6, WT1, CDKN1A, KIR3DL2, KIT, FANCF, SAMD9L, POT1, SHQ1, FANCI, KLRK1, CD79B, CD28, CD58, PRDM8, SETD2, FANCG, CCR7, SETBP1, KIR3DL1, SGK1, SBDS, KLF2, KLRC4-KLRK1, WRAP53, KLHL14, PRDM1
Column: 41598_2022_9864_MOESM8_ESM.xlsx-Sheet1-Unnamed_5
Caption: list of 246 genes covered in the panel is given in the Supplementary Table **S5**  Supplementary Information 8

Genes (28): MECOM, FAS, PRKCB, ZRSR2, SMC1A, CREBBP, TNFRSF14, SOCS1, SMC2, CNOT6, LIG4, MAP2K1, CDKN2A, CDKN2C, CSF2, PRPF8, SMARCA4, SLX4, KRAS, PAFAH1B1, ZCCHC8, MDM4, KMT2D, CEBPA, SMC3, CDKN2B, FANCM, KMT2A
Column: 41598_2022_9864_MOESM8_ESM.xlsx-Sheet1-Unnamed_6
Caption: list of 246 genes covered in the panel is given in the Supplementary Table **S5**  Supplementary Information 8

Genes (28): STAT3, FANCL, CTNNA1, STAT5B, PRF1, MYD88, SRP72, MEF2B, STAT6, MYBBP1A, CTC1, CXCR3, STAG2, CXCL10, VAV1, MFHAS1, SRC, SRSF2, CSF3R, YWHAE, MMAB, XPO1, CUX1, FANCC, PHF6, FANCB, CSF3, MPL
Column: 41598_2022_9864_MOESM8_ESM.xlsx-Sheet1-Unnamed_7
Caption: list of 246 genes covered in the panel is given in the Supplementary Table **S5**  Supplementary Information 8

Genes (21): CYLD, CYCS, DIS3, SUSD2, STIM1, MYH9, NHP2, DDX41, ERCC6L2, NBN, NOP10, CXCR4, PALB2, MYSM1, NFE2, NF1, TENT5C, TCF7L1, DKC1, TCF3, TCIRG1
Column: 41598_2022_9864_MOESM8_ESM.xlsx-Sheet1-Unnamed_8
Caption: list of 246 genes covered in the panel is given in the Supplementary Table **S5**  Supplementary Information 8

Genes (36): ITIH1, BCOR, ATM, GNAS, ZRSR2, SF3B1, KMT2D, ETV6, WT1, JAK3, PTPRD, ASXL1, SRSF2, PDGFRB, CBL, STAG2, KRAS, MFSD1, IDH2, SETBP1, PHF6, PTPN11, NOTCH1, NPM1, EZH2, KIF20B, JAK2, DNMT3A, NRAS, TP53, TET2, RUNX1, ANKRD11, GATA2, CUX1, U2AF1
Column: 41598_2022_9864_MOESM9_ESM.xlsx-Sheet1-Unnamed_2
Caption: followed by deletions 21 (10.2%), insertions 12 (6.1%) and duplications 10 (5%) (Supplementary Table **S6**)  Supplementary Information 9

Paper: PMC8993876
